Paper: PMC11812181
Gene lists read by software from the paper's tables and supplementary files (Rummagene). Names were converted to human gene symbols, whatever the organism studied; row order is not kept.

Column: 12864_2025_11239_MOESM18_ESM.csv--Unnamed_1
Genes (102): RIMS4, IGSF10, COLQ, MRGPRF, FAM171B, WSCD2, NEGR1, CACNA1I, KIF13A, FRAS1, SYT12, UNC13A, FRY, NRP2, DGKG, FOXN3, LRRC55, TTLL7, PLEKHH2, FOXP2, CNTNAP1, SESN3, FSD1L, CLOCK, DGKH, TAF4B, ITGB8, TRPM3, CGNL1, PDE5A, F13A1, NLRP1, LPP, SPATA13, DOCK5, PCDH1, RASSF3, SORBS1, DTNA, MAPRE2, LRCH2, SYNPO2, ST8SIA1, KCND3, PCM1, PGM5, RASSF5, SSTR3, MYOCD, ZBTB20, SCRN1, PCDH19, B3GALNT2, SLC43A2, CAMK2G, ADCY2, SORCS2, ROCK1, ESR1, FRRS1L, SH3RF3, CTNNA3, KIAA1671, ABL2, CHD3, CHSY3, CBX5, IER5L, KCNAB1, GRAMD4, VEZF1, ADCYAP1R1, PSD4, PAPPA, ROCK2, ARHGEF37, PTPRJ, UNC79, ARHGAP6, EML5, PPP1R12A, FRMD6, PTPRD, MPDZ, PHTF2, PTPRF, CACNB2, NLGN3, RASGRF1, FAM107A, MMP16, MAP1B, ANK3, LAMB3, RDX, ANO6, ITGA6, KSR1, ELAVL3, TMOD2, PEAK1, RPS6KA2
